Paper: PMC7310078
Source: Rummagene, which extracts columns of genes from supplementary tables. Genes are given as human symbols even where the study used another organism, and not in the table's order.

Column: 12864_2020_Article_6825.nxml--Unnamed_0
Genes (16): CACNG8 CCN6 CELSR3 CHI3L1 H2BC9 HOXA1 HOXA11 HOXA3 HOXA4 HOXB7 HOXC10 HOXC6 HOXC9 ROR2 TENM2 UNC5C
